Paper: PMC11875607
Gene lists read by software from the paper's tables and supplementary files (Rummagene). Names were converted to human gene symbols, whatever the organism studied; row order is not kept.

Column: medi-104-e41392.nxml-Table_2-Genes
Genes (76): FCER2 C1QL4 SASH3 CD163 CADM3 C1QC LILRB1 MS4A7 NKG7 LRRC25 KLHL23 MARCO CCL19 SIGLEC11 PYHIN1 MS4A6A GAL3ST3 CLEC4G IL10RA HCK CCL13 SLA CCN5 MYH11 LTB PLA2G2D CD8B P2RY13 CCL18 TNFRSF1B BATF CSDC2 TBXAS1 WAS JCHAIN IL18 KLRB1 SH2D1A EMILIN3 CXCR3 CSF1R VAV1 LCK ADAP2 LY86 S100A9 TLR8 IDO1 DOK2 MPEG1 SAMSN1 NCF1 ITGAM LILRB2 AOAH MYOC GPR34 GZMK ADAMDEC1 CD2 SLAMF6 PLA2G2A LILRB5 RARRES1 MEDAG CLEC10A TIPE2 NCF4 LYVE1 CD53 CCL5 CYBB GGTA1 CD38 LAIR1 SIGLEC14

Column: medi-104-e41392.nxml-Table_3-Group
Genes (21): DOK2 GPR34 SLAMF6 LYVE1 CSF1R CADM3 TLR8 P2RY13 CYBB BATF S100A9 CCN5 CD38 MEDAG MYH11 FCER2 TBXAS1 NCF4 MPEG1 ITGAM CD163
